Paper: PMC10517927
Gene lists read by software from the paper's tables and supplementary files (Rummagene). Names were converted to human gene symbols, whatever the organism studied; row order is not kept.

Column: 41598_2023_Article_43072.nxml--Unnamed_0; 41598_2023_43072_MOESM1_ESM.docx-1-Gene
Caption: including 50 Kb upstream and downstream of the gene to capture regulatory elements. Table **1**  Association results for common variants in NEIGHBHORHOODSNPKCNK2/ TREK1KCNK4/ TRAAKKCNK10/ TREK2PIEZO1PIEZO2TMEM63ATMEM63BTMEM63CTRPC1TRPC3TRPC5TRPC6TRPM3TRPM4TRPM7TRPV1TRPV2TRPV4TRPA1PKD2/ TRPP1
Genes (16): PIEZO1, PIEZO2, TMEM63A, TMEM63B, TMEM63C, TRPA1, TRPC1, TRPC3, TRPC5, TRPC6, TRPM3, TRPM4, TRPM7, TRPV1, TRPV2, TRPV4

Column: 41598_2023_43072_MOESM1_ESM.docx-0-
Caption: including 50 Kb upstream and downstream of the gene to capture regulatory elements. Table **1**  Supplementary Tables
Genes (5): PIEZO1, PIEZO2, TMEM63C, TRPA1, TRPV4

Column: 41598_2023_43072_MOESM1_ESM.docx-2-Gene
Caption: including 50 Kb upstream and downstream of the gene to capture regulatory elements. Table **1**  Supplementary Tables
Genes (14): PIEZO1, PIEZO2, TMEM63A, TMEM63B, TMEM63C, TRPA1, TRPC1, TRPC3, TRPC6, TRPM3, TRPM4, TRPM7, TRPV1, TRPV4
